Paper: PMC8363018
Gene lists read by software from the paper's tables and supplementary files (Rummagene). Names were converted to human gene symbols, whatever the organism studied; row order is not kept.

Column: pcbi.1009254.s028.tsv--Region; pcbi.1009254.s024.tsv--Region
Caption: 145 SVs, 55 of which were ≥ 1 kb in size (Fig 1B and **S5**)  Structural variants between GRCh38 and the HV31 assembly detected by Assemblytics.Table shows the output of Assemblytics applied to GRCh38 and HV31 in each region as described in main text and Methods. Columns show the region, chromosome and position in GRCh38, SV identifier, the identified type of the SV, details of the SV length and the matching coordinates in HV31.(TSV)  Click here for additional data file
Genes (6): IGH, IGK, IGL, TRA, TRB, TRG
